Paper: PMC6557760
Source: Rummagene, which extracts columns of genes from supplementary tables. Genes are given as human symbols even where the study used another organism, and not in the table's order.

Column: mmc4.xlsx-host_miR_gene-Unnamed_2
Caption: data. These 591 host genes consisted of 474 protein-coding genes and 117 lncRNAs, see **Table S4**  Table S4A complete list of intragenic miRNAs and their host genes. Host gene status for a miRNA was inferred from the miRBase and GENCODE annotations. A total of 591 pairs were detected, with 451 covered in TCGA
Genes (416): AATF ABCF1 ABLIM2 ABR ACBD6 ADAMTSL1 ADAMTSL4 ADGRB2 AKT2 ALDH4A1 AMBRA1 AMH AMOT ANK2 ANKRD28 ANKRD30B ANKRD30BL ANKRD54 ANP32A ANTXR1 AOPEP AP1B1 APOLD1 ARB2A ARF1 ARFGAP1 ARHGEF11 ARHGEF9 ARIH1 ARL10 ARL15 ARPP21 ARRB1 ASH1L ASTN1 ATAD2 ATF2 ATG4D ATP11C ATP2B2 ATP5MK B9D1 BAALC BABAM2 BBC3 BIRC6 BIRC7 C3orf52 CACNG8 CALCR CAPN15 CCDC186 CCDC61 CCPG1 CDC20B CDC37 CDC73 CDH13 CDK9 CFAP43 CFAP45 CHCHD3 CHD2 CHLSN CHM CHPF2 CHRM2 CHST11 CIT CKS1B CKS2 CLCN5 CLMB CLN8 CLYBL CNNM4 COL17A1 COL27A1 COL3A1 COL5A2 COL7A1 COLQ COPZ1 COPZ2 COX7C COXFA4L3 CPE CPSF1 CRYGN CTBP2 CTDSP1 CTDSP2 CTDSPL CUL2 CYLD DALRD3 DAPK3 DCAF6 DDIT3 DENND1A DGCR8 DHX15 DHX30 DICER1 DIS3L2 DMD DNAJC5 DNM2 DNM3 DNMT3A DPCD DPH6 DPY19L1 DRD2 DTL EBF3 ECHS1 EDA EGFL7 EHMT1 EIF4A2 EIF4G3 EIF4H ELMO1 EML2 EP300 EPCAM ERBB4 ERC2 ESR2 EVL EYA2 F8 FADS1 FAM114A1 FAM184A FAM78B FAM89A FARP1 FARP2 FASTKD2 FBXL18 FBXL7 FBXW7 FGF13 FILIP1L FOCAD FOXP1 FOXP2 FRMD4A FSTL1 FSTL4 FUT8 GAB1 GABRA3 GABRE GALNT10 GALNT17 GALNT7 GATAD2A GCH1 GDF15 GDF5 GIPR GNAI3 GNAO1 GOLGA8A GOLGA8B GPC1 GPR75-ASB3 GPRC5A GRID1 GRM8 GULP1 HBS1L HECW1 HNF4A HNRNPK HOXA9 HOXB3 HOXB4 HOXB7 HOXC4 HOXC5 HOXC6 HOXD3 HS3ST3A1 HS3ST4 HSP90B1 HTR2C HUWE1 IARS1 IGF2 IHH IK INS-IGF2 IQCJ-SCHIP1 IRAK1 JMJD1C KANSL2 KDM1A KHSRP KIAA0930 KIAA1217 KIF15 KIF1B KIRREL3 KLF7 KLHL25 KLHL3 KRIT1 L3MBTL4 LAMB3 LEMD1 LIFR LIMA1 LIN7A LMBRD2 LMTK1 LONRF1 LPIN1 LPP LRMDA LRP1 LRRC26 LYRM4 LYST MAN2C1 MAP2K4 MAP7D2 MAPK8IP3 MCM7 MED13L MEGF6 MEST METAP1 MGA MGAT4B MGAT5 MICAL3 MRE11 MTUS1 MYH6 MYH7 MYO1E MYO5B MYO5C NAA25 NALF1 NANOS3 NAV1 NDE1 NELFA NELFE NFATC2 NFE2L2 NFYC NHERF1 NHSL1 NOP56 NOS1AP NR2F2 NRDC NSRP1 NTMT2 NUMA1 NVL OSBP OSBP2 PANK1 PATJ PC PCDH15 PDE2A PDE4D PHC2 PIGL PINX1 PITPNC1 PITPNM2 PKD1 PLCL2 PLEC PLEKHA1 PLEKHJ1 PLEKHM1 POFUT1 POLR1F POLR3F POU2F2 PPFIA1 PPP3CA PRDM16 PRIM2 PRKCA PRKD2 PRKG1 PTMA PTPRJ PTPRN PTPRN2 PYROXD2 R3HDM1 RABL6 RAD21 RASSF3 RBPMS2 RCL1 REXO1 RIPOR3 RNF130 ROR2 RPS6KA1 RPS6KA2 RPS6KA4 RTCA RTN4R RUBCN SCARA5 SCD5 SCHIP1 SCRIB SEC24B SEMA3F SEMA4G SGCZ SGIP1 SH2B2 SH3TC2 SHANK2 SHOC2 SKA2 SKAP1 SLC25A13 SLC6A16 SLIT2 SLIT3 SMC4 SNCB SND1 SORCS2 SP4 SPATA13 SPINK8 SPTBN5 SREBF1 SREBF2 SRSF2 SSH1 ST8SIA4 STMN1 STRBP STRN3 SUPT3H SVIL SYT1 TAF1D TAF4 TANGO2 TECR TENM3 TENM4 TIAM2 TLE3 TMEM132C TMEM164 TMEM187 TMEM232 TMEM245 TMEM258 TMEM42 TMF1 TNIK TNKS TOM1 TP63 TPCN2 TPM3 TPST2 TRAPPC4 TRIB2 TRIM25 TRPC6 TRPM1 TRPM3 TRRAP TTF2 TUFT1 UBAC2 UCK2 UCKL1 UGT8 UMPS VGLL1 VMP1 VPS39 VTI1A VWA5B2 WDR1 WDR44 WDR82 WIPI1 WLS WWP2 XKR6 XXYLT1 ZBTB20 ZDHHC14 ZFR ZNF141 ZNF207 ZNF385B ZNF710 ZNF766 ZNRF2 ZRANB2
